Gene lists read by software from the paper's tables and supplementary files (Rummagene). Names were converted to human gene symbols, whatever the organism studied; row order is not kept.

Genes (10): SIX1, HIC1, HOXB9, MSX1, COL11A1, TNF, SFRP4, ONECUT2, FBN1, DLX4
Column: Table_1.docx-1-Unnamed_0; Table_1.docx-2-Genes; Table_1.docx-3-Genes
Caption: were “FPKM”. The clinical and pathological characteristics of the tumor samples are shown in **Table S1**  Click here for additional data file

Genes (27): EZH2, SPDEF, TP63, H2AX, SNAI2, FOXP2, FOXM1, PBX3, HOXB7, GATA6, NR2F2, LMNB1, SALL4, MITF, LHX2, MYBL2, CDX2, TCF21, FOXA2, HOXB13, E2F1, KLF4, ELF5, FOXA1, SOX17, NR4A1, EGR1
Column: Table_1.docx-4-Genes
Caption: were “FPKM”. The clinical and pathological characteristics of the tumor samples are shown in **Table S1**  Click here for additional data file

Genes (30): AURKA, COL11A1, SFRP4, MMP1, FBN2, FOXA2, SPDEF, ONECUT2, CTHRC1, DLX4, TNF, HMGB3, VCAM1, CPEB1, HOXB9, MSX1, PCSK1, SIX1, POSTN, IL6, TIMP2, HIC1, BIRC5, DLX2, APLP1, GRIN1, SOX17, NTRK3, FBN1, TPM1
Column: fimmu-12-805883.nxml--Genes
Caption: total of 31 ERGs associated with survival were identified in the training set ( **Table 1**)  Univariate Cox regression analysis of 31 EMT-related genes in EC in the training setCTHRC1FBN1HIC1GRIN1SFRP4COL11A1SOX17SZH2AURKAPOSTNSPDEFIL6FOXA2ONECUT2HOXB9APLP1DLX4BIRC5NTRK3FBN2CPEB1HMGB3MSX1TIMP2PCSK1MMP1TNFDLX2VCAM1TPM1SIX1

Paper: PMC8795518
